Paper: PMC11620229
Source: Rummagene, which extracts columns of genes from supplementary tables. Genes are given as human symbols even where the study used another organism, and not in the table's order.

Column: main.nxml-Table_2-Panel_1
Genes (6): CD14, CD19, CD4, CD8A, NCAM1, PTPRC
